Source: Rummagene, which extracts columns of genes from supplementary tables. Genes are given as human symbols even where the study used another organism, and not in the table's order.

Genes (37): ARFGEF3, ATIC, CAPG, CCDC88B, CDH23, CES5A, CFI, CHUK, CLN5, CREBBP, DDX27, DISP2, DNAH2, EFCC1, EGF, EXO5, FBXO42, FRMD4B, GAL3ST1, GCFC2, HLA-DQB2, HPS4, LINS1, MYPN, OR10R2, OR10X1, OR2M5, PBOV1, PDCD6IP, PRUNE2, SLC12A7, SPINK4, TNIP2, VPS53, ZNF211, ZNF530, ZNF79
Column: 41598_2019_51390_MOESM1_ESM.docx-0-Gene_Name
Caption: 4. Forty-six variants (37 genes) had a p-value < 0.01 in WES (Supplementary Table **S1**)  supplementary material

Genes (20): BICD1, CHUK, CWF19L1, ERLIN1, FBXO17, FOXP2, GALNT14, GKAP1, GPM6A, GSG1L, KRT8, LEUTX, MAPK4, PTPRD, PTTG1IP, SGCZ, SLC12A7, STOM, UNC13B, USP13
Column: 41598_2019_51390_MOESM1_ESM.docx-1-Gene_Name
Caption: 4. Forty-six variants (37 genes) had a p-value < 0.01 in WES (Supplementary Table **S1**)  supplementary material

Genes (11): A2ML1, CAPN9, CYTH4, FRY, GP2, GSTT4, LRRC4, MYOF, PLXNA1, SND1, TRABD2B
Column: 41598_2019_51390_MOESM1_ESM.docx-2-Gene_Name
Caption: 4. Forty-six variants (37 genes) had a p-value < 0.01 in WES (Supplementary Table **S1**)  supplementary material

Genes (5): A2ML1, CAPN9, CYTH4, MYOF, SND1
Column: 41598_2019_51390_MOESM1_ESM.docx-3-Gene_Name
Caption: 4. Forty-six variants (37 genes) had a p-value < 0.01 in WES (Supplementary Table **S1**)  supplementary material

Genes (8): GPLD1, LGALS9B, MUSK, NUP98, PTPRT, RIPOR2, ZNF717, ZNF80
Column: 41598_2019_51390_MOESM1_ESM.docx-4-Gene_Name
Caption: 4. Forty-six variants (37 genes) had a p-value < 0.01 in WES (Supplementary Table **S1**)  supplementary material

Genes (9): ATP2C2, CNTN4, CSMD1, FYB2, GPLD1, MUSK, PTPRT, RIPOR2, VAV3
Column: 41598_2019_51390_MOESM1_ESM.docx-5-Gene_Name
Caption: 4. Forty-six variants (37 genes) had a p-value < 0.01 in WES (Supplementary Table **S1**)  supplementary material

Genes (18): CASP3, CASP6, CCL2, CD44, CRYAB, CUL4B, CXCL10, EDN1, GAN, HDAC6, MLC1, MTOR, NES, PLEC, PTGDS, SYNM, TARDBP, VIM
Column: 41598_2019_51390_MOESM1_ESM.docx-6-Gene_Symbol
Caption: 4. Forty-six variants (37 genes) had a p-value < 0.01 in WES (Supplementary Table **S1**)  supplementary material

Genes (9): CASP3, GAN, HDAC4, HDAC9, PIK3AP1, PIK3C2G, PIK3CG, PIK3R5, SLC1A2
Column: 41598_2019_51390_MOESM1_ESM.docx-8-Gene
Caption: 4. Forty-six variants (37 genes) had a p-value < 0.01 in WES (Supplementary Table **S1**)  supplementary material

Paper: PMC6791890
